Gene lists read by software from the paper's tables and supplementary files (Rummagene). Names were converted to human gene symbols, whatever the organism studied; row order is not kept.

Genes (6): ATP5PF F2 F3 F5 F7 F8
Column: JAPTR-16-183.nxml-Table_2-Formula

Paper: PMC12610290
